Paper: PMC6820118
Gene lists read by software from the paper's tables and supplementary files (Rummagene). Names were converted to human gene symbols, whatever the organism studied; row order is not kept.

Column: main.nxml--Carbon
Caption: with four metal cations, including Co2+, Ni2+, Mg2+ and Ca2+, are reported (Table 1, **Table 2**)  13C chemical shift assignments of prednisolone in the presence of metal cations.aCo2+C1C2C3C4C5C6C7C8C9C10C11C12C13C14C15C16C17C18C19C20C21
Genes (12): BBS9, C12orf57, C2, C3, C4A, C5, C6, C7, C9, PLAC8, SUPT20H, TBL1XR1
